Paper: PMC11735722
Gene lists read by software from the paper's tables and supplementary files (Rummagene). Names were converted to human gene symbols, whatever the organism studied; row order is not kept.

Column: 12672_2025_Article_1784.nxml-Table_1-Gene_name
Genes (5): MMP9, FABP4, PPARG, IGFBP3, GAPDH
